Paper: PMC12481128
Source: Rummagene, which extracts columns of genes from supplementary tables. Genes are given as human symbols even where the study used another organism, and not in the table's order.

Column: main.nxml-Table_1-Gene; main.nxml-Table_6-Gene
Genes (5): HAT1, NDUFS6, NUDT12, RHOJ, RPS16
